Gene lists read by software from the paper's tables and supplementary files (Rummagene). Names were converted to human gene symbols, whatever the organism studied; row order is not kept.

Genes (29): TCEAL5, ARMCX5, TCEAL9, TCEAL6, TCEAL8, ARMCX2, GPRASP3, TCEAL1, HNRNPH2, TCEAL7, ARMCX1, TCEAL4, GPRASP1, BEX1, ARMCX6, BEX3, ARMCX3, NXF3, BEX5, RAB40A, BEX4, TCEAL3, ARMCX4, MORF4L2, BEX2, GPRASP2, TCEAL2, NXF2, GLA
Column: 1471-2148-5-54.nxml--Gene_name
Caption: encode a collinear arrangement of multiple genes from BEX, WEX and GASP families (Figure **1**)  Gene and transcript annotation of protein-coding genes located on human chromosome Xq22.1-q22.2. Human WEX1 has arisen from duplication of WEX2, and human BEX5 is absent from the mouse genome. a Levels of transcript expression in the brain are based on Microarray gene hybridization results [57]. Accession codes and expression tags are shown in parentheses. A gene expression in the brain is absent (-), present (+), or high relative to other tissues (++). Abbreviations: GLA, Galactosidase, alpha; HNRPH2, Heterogeneous nuclear ribonucleoprotein H2; GASP, G protein-coupled receptor-associated sorting; NXF, Nuclear RNA export factor; PRAMEL3, Preferentially expressed in melanoma like 3; WEX, WWbp5-like gene family; BEX, Brain-expressed X-linked; TCP11B, T-complex 11 B; TMSNB, Thymosin, beta, identified in neuroblastoma; RAB40A, Ras oncogene family member; MSP, Microsomal signal peptidase 23 kDa subunit (SPase 22 kDa subunit); KIRL2, Killer immunoglobulin-like receptor-like 2; KIR3DL1, Killer immunoglobulin-like receptor 3DL1; MORF4L2, Mortality factor 4 like 2;GLAHNRPH2GASP4GASP7GASP10ψGASP10GASP6GASP9NXF5KIAA1789WEX1WEX2BEX5NXF2TMSNBNXF4GASP5GASP1GASP2GASP3Rab40A-likeBEX2NXF3BEX4WEX3WEX4BEX1WEX5WEX6BEX3RAB40AWEX7WEX8WEX9MORF4L2

Paper: PMC1274310
